Paper: PMC8636173 (part 3 of 7)
Source: Rummagene, which extracts columns of genes from supplementary tables. Genes are given as human symbols even where the study used another organism, and not in the table's order.

Column: mmc4.xlsx-Data_file_S3_tab_1-Unnamed_68
Caption: compared with mock controls and safe vector designs (Figures 2E, 2F, 2H, and 2I; **Table S3**)  Table S3. GSEA results for the 106 custom gene sets related to hematopoiesis and leukemia
Genes (69): ALDH1A1 AREG ARHGAP1 ARHGAP21 ATP4A ATP9A B3GNT5 BAALC BEX3 BLVRA CCNJL CD177 CD40 CDH22 CNKSR3 CSGALNACT2 CYP7B1 DIS3L DOK3 DPYSL2 FBXW4 FGF13 FLOT2 GAL3ST4 GBGT1 GIMAP7 GLIPR1 H1-1 HAT1 HIF3A HP ICA1 ICAM4 ICOSLG IFI35 INPP4B KEL LPXN MECOM MMRN1 MROH9 MXRA7 NEIL1 NEK9 OVOL2 P2RY14 PDZRN4 PNPLA3 QPRT RAB31 RGS1 RHAG RNASE2 RNASE4 RUMY2 RUNX3 SENP8 SEPHS1 SLC1A4 SLC25A20 SLC6A11 SLFN13 SULT1A1 TCF7 TLR4 TRIM10 TUBB2A XYLB ZNF521

Column: mmc4.xlsx-Data_file_S3_tab_1-Unnamed_69
Caption: compared with mock controls and safe vector designs (Figures 2E, 2F, 2H, and 2I; **Table S3**)  Table S3. GSEA results for the 106 custom gene sets related to hematopoiesis and leukemia
Genes (73): ADCY8 AIFM1 ALAS1 ANXA3 BBX BTLA CARD16 CD14 CD164 CDC42EP5 CDH5 CEP164 CLEC5A CTSL DDR1 DNAJC6 DPP7 EPS8L2 FMO5 GCH1 GLT1D1 GZMB H3-3A HBE1 HEXB HSPA5 HSPG2 IMPDH2 LAT2 MEF2C MGST2 NCALD NDFIP2 NEK2 NPRL3 NUPR1 OPTN P2RY10 PDE4DIP PDK4 PELI1 PLAAT3 PMEPA1 PON3 PPME1 PPRC1 RAB8B RBBP9 RBPMS RPL41 RTP4 SEMA4A SERINC2 SERPINB6 SLC43A1 SPNS3 SULF2 SYNE1 TCF4 TEKT3 TMEFF2 TMEM244 TNFSF13 TP53I3 TROAP TSPYL5 UBE2C UCP2 USP8 VSTM1 ZBTB11 ZIC3 ZNF83

Column: mmc4.xlsx-Data_file_S3_tab_1-Unnamed_70
Caption: compared with mock controls and safe vector designs (Figures 2E, 2F, 2H, and 2I; **Table S3**)  Table S3. GSEA results for the 106 custom gene sets related to hematopoiesis and leukemia
Genes (72): ACSL6 ADCY7 ALB ARL6IP5 C1QL4 CD226 CDKN1C CFAP96 CKB CRYBG3 CTTN CXXC5 EGR2 ERMP1 FEZ1 FGF3 G0S2 GNA13 GPATCH4 GRN H2AX H3C3 HABP4 HOMER3 IFIT3 IGSF6 IL15 ITGB6 KLF4 KLHL41 LIMS3 LTB LY6E MPP7 MRTFA MS4A6A MSRB3 NME8 NPRL2 NRIP1 OAS2 PDE2A PDE3B PELI2 PEPD PIK3C2B PLPP1 PTTG1 RGCC RLN1 RPL7 RRM1 S100A9 SDHA SERPINE2 SLC25A36 SMARCD3 SPIB SPINT1 SPRED1 SRPK3 STYK1 TCF7 TIMP1 TMPRSS3 TMX4 TRPS1 TSPAN33 UTP20 VPS41 ZNF114 ZNF415

Column: mmc4.xlsx-Data_file_S3_tab_1-Unnamed_71
Caption: compared with mock controls and safe vector designs (Figures 2E, 2F, 2H, and 2I; **Table S3**)  Table S3. GSEA results for the 106 custom gene sets related to hematopoiesis and leukemia
Genes (74): ACSL6 AIRE AK2 ALDH3B1 ANO6 ANXA4 ARHGEF7 ATP6V1G3 BAMBI BTBD3 BTK CAPSL CCN2 CCNB2 CCND2 CENPA CHI3L1 CLEC4E COL4A2 COX5B CPNE8 CX3CR1 ENSA ETS2 GATA1 GIMAP1 GLRX GULP1 H2AZ2 HESX1 HRH2 ICOSLG IER3 IL1B IL6ST ITGB3 JMY KLF11 KSR1 LOXL1 LPAR1 LRIG1 MAN1C1 MGAT5 NDFIP1 NMNAT3 OAS1 PPP1R2C PTPRE RAB23 RARA RFTN1 RTKN RTN1 S100B SEL1L3 SLCO4C1 SMS SORL1 SPIC STAP1 SV2A SYTL3 TCEAL4 TMCC2 TNFAIP1 TNFAIP8 TNFRSF17 TNFRSF25 TSPAN5 TSPO2 TUBG1 XRCC5 ZNF500

Column: mmc4.xlsx-Data_file_S3_tab_1-Unnamed_72
Caption: compared with mock controls and safe vector designs (Figures 2E, 2F, 2H, and 2I; **Table S3**)  Table S3. GSEA results for the 106 custom gene sets related to hematopoiesis and leukemia
Genes (69): ADAM19 ARMCX1 BCL2A1 BEX3 CASP1 CHN2 CIMAP1B CSHL1 DHRS4 DMKN EBF1 ENDOD1 FOSB GCA GPX8 GSDMA HOXB3 HOXC8 ID4 IFNG IL36G IRF8 ISG15 ITGA6 ITM2A ITM2C KLHDC8A LILRA2 LIMS1 LY6D MAGEE1 MRPL4 MX2 MZB1 NLN NRIP1 P2RX1 PAQR9 PBRM1 PDE1A PDE3B PEG10 PIGH PRDX2 PRR5 RCHY1 RGS10 RGS18 RNPEP SAR1B SEMA6A SFN SH2B2 SHISA5 SLC25A36 SLC40A1 SOCS2 SORL1 SRI SRPK2 STMN3 TANC1 TCEAL5 TIPE2 TRAF1 TSC22D2 TXNDC16 VMO1 ZNF347

Column: mmc4.xlsx-Data_file_S3_tab_1-Unnamed_73
Caption: compared with mock controls and safe vector designs (Figures 2E, 2F, 2H, and 2I; **Table S3**)  Table S3. GSEA results for the 106 custom gene sets related to hematopoiesis and leukemia
Genes (73): ADD2 ADHFE1 ANXA2 ASGR1 B3GNT5 BGN CAPN3 CCR9 CD37 CD9 CDH5 CEACAM1 CIITA COLGALT2 CPB1 CTSB DDX39A DEDD DKK3 EBF4 ERF ERG FBN2 FBXO30 GDA GLIS2 GP5 HES4 HIPK2 IL1R2 JAG2 KRTAP4-12 LEPROTL1 LONP2 LRP12 LY9 MAN1C1 MFSD1 MIER2 MNMIP1 MPP7 NAMPT NDST2 NET1 NKX2-3 NUDT4 PILRA PIMREG PPP3CC PTCH1 RANBP17 RAP1A RDX RFWD3 SCPEP1 SGCE SH3BP5 SLAMF6 SLC49A4 SPI1 SRGN ST3GAL6 TENM4 TMC5 TNFSF4 TRAM1L1 TRIB3 TUBB UBAC1 UGCG VNN1 WDR55 ZNF22

Column: mmc4.xlsx-Data_file_S3_tab_1-Unnamed_74
Caption: compared with mock controls and safe vector designs (Figures 2E, 2F, 2H, and 2I; **Table S3**)  Table S3. GSEA results for the 106 custom gene sets related to hematopoiesis and leukemia
Genes (75): ADRA2B AGO2 AMIGO1 APOE AQP10 ARHGEF12 BAIAP3 BCL11B BCL3 BNIP3L C4orf46 CABLES1 CCNA1 CD302 CIMAP2 CITED1 CLEC12B CLEC7A CYTL1 CYYR1 DOCK7 EPB41 ERICH1 EZH2 FGG FHIT GK GLIPR2 GPR155 GPR34 H2AZ2 HCFC2 HLA-DQB1 HOXA5 IL1RN JCHAIN JMJD7-PLA2G4B KIR3DL2 KLHDC4 LARGE1 LGALS7 LPP MAP3K19 MGMT MTHFD1 MTMR11 NIPAL2 OLFM1 PCDH9 PCSK5 PF4V1 PIP5K1B PLP1 PLPP5 PXDN RAMP1 RASAL2 RASSF4 RBM7 RBMX RGS2 RHBDF1 RPAP2 SCD SLC16A1 SMPD4 STXBP4 TCEAL9 TIPE1 TMEM200A TRAF3IP2 TSPAN33 TTC19 U2AF1 ZBP1

Column: mmc4.xlsx-Data_file_S3_tab_1-Unnamed_75
Caption: compared with mock controls and safe vector designs (Figures 2E, 2F, 2H, and 2I; **Table S3**)  Table S3. GSEA results for the 106 custom gene sets related to hematopoiesis and leukemia
Genes (70): ACSL4 AIF1 ANKRD22 APOBEC3G AQP3 BMF BNIPL CALD1 CCDC50 CHAD CHD7 CLDN17 COL5A1 COX8A CYSTM1 ELOVL6 ENPP4 EPHX1 ESCO2 FBXO11 FUT8 GDF3 GIMAP5 HCST HNRNPA1 IFNLR1 IL7R JADE3 KIRREL1 LEPROTL1 LILRA2 LRRN3 MAFK MCEMP1 MET MPZL3 NRG4 NRXN2 NTRK3 OPCML PAFAH1B1 PDGFD PSMA1 RAB27B ROS1 RSAD2 RUMY2 SCARB1 SCN3A SELL SLC17A9 SLC25A32 SLC25A39 SLC7A8 SOCS2 SPTB TBXAS1 TFDP2 TIE1 TNFAIP1 TPD52L1 TRH TSC22D3 TSSK3 UBE2H VAMP5 WFS1 YES1 YPEL1 ZBTB16

Column: mmc4.xlsx-Data_file_S3_tab_1-Unnamed_76
Caption: compared with mock controls and safe vector designs (Figures 2E, 2F, 2H, and 2I; **Table S3**)  Table S3. GSEA results for the 106 custom gene sets related to hematopoiesis and leukemia
Genes (69): ASB1 CCNE1 CD14 CD8B CDCA5 CNN3 COL4A1 DHRS3 DYRK1A ECT2 EDN3 FCGR2B FOXJ1 GOLIM4 GPR6 GRK3 HEG1 HLF IGHMBP2 IL17RA ITGA6 ITGAM ITGB5 KIF4A KYAT3 LCT LILRA5 LILRB2 LILRB4 LMNA LST1 MAFF MCTP1 MREG NDUFB7 NKG7 NUSAP1 OAS1 OCLN OR1L6 PAPSS2 PCSK5 PDE10A PDZD2 PHF2 PKD2 PPM1L RGL3 RGS17 ROR1 RPL29 RTP4 SACK1D SATL1 SLC10A4 SLC14A1 SNTB2 SNX9 SPEG STK32B TCEAL9 TEX35 TLE1 TMEM38B TTLL6 UPP1 WT1 YPEL1 ZFX

Column: mmc4.xlsx-Data_file_S3_tab_1-Unnamed_77
Caption: compared with mock controls and safe vector designs (Figures 2E, 2F, 2H, and 2I; **Table S3**)  Table S3. GSEA results for the 106 custom gene sets related to hematopoiesis and leukemia
Genes (69): ANKRD18A ARHGAP26 ARHGAP5 ATP13A3 BEX1 CACNB3 CCDC18 CCN4 COL4A2 CRABP1 CXCR3 DMXL2 DYRK1A EMP1 ERG FLT3 FOS GIMAP8 GLG1 GLRX5 HTR7 ITGAM KANK3 KCNN4 KCTD15 LILRB4 LRRN3 LTK MATK MEIS1 MINDY1 MSR1 MYH4 MYRF NCKAP1L NEK4 NPL NRP1 OCLN OPTN PDE4DIP PDE9A PDZD2 PHF5A PILRA PNOC PRRG4 PRSS1 RHOBTB1 SAR1B SDC2 SIPA1L1 SLC16A1 SLC4A8 SMARCA1 SPIN2A STAM STXBP6 TAL1 TMEM176A TPST1 TRIM40 TRPC6 TTC39C UGP2 VCAM1 VPREB1 WNT10A ZFHX4

Column: mmc4.xlsx-Data_file_S3_tab_1-Unnamed_78
Caption: compared with mock controls and safe vector designs (Figures 2E, 2F, 2H, and 2I; **Table S3**)  Table S3. GSEA results for the 106 custom gene sets related to hematopoiesis and leukemia
Genes (71): ABI3 AGFG2 ALOX15B ANGPT1 ATOX1 ATP7A BEX2 C4orf50 CAV2 CD200 CD36 CD8B CDK7 CDT1 CFP CHRDL1 CST7 CTSL CXCL1 CXCL8 DUT EFNA3 FCGRT GABRB2 GPR84 HBQ1 HDC HLA-DRB4 ITGAE KDM5B KLF5 KMT2A LAMA5 LRRC71 MBNL1 MNDA MTSS1 NCALD NR3C1 P4HA1 PAQR7 PCSK6 POLB PPM1K PRIM2 PUS1 RAP1A RHOBTB3 RIN2 RRAGD RS1 RUNDC3A S100Z SCML1 SCNN1A SEL1L3 SERF1B SFRP2 SLC38A10 SLC9A7 STOX1 THOC5 TMEM176B TMEM71 TNFRSF4 TNPO1 TRIM6 TSPAN5 TSPAN7 TTLL7 XCL1

Column: mmc4.xlsx-Data_file_S3_tab_1-Unnamed_79
Caption: compared with mock controls and safe vector designs (Figures 2E, 2F, 2H, and 2I; **Table S3**)  Table S3. GSEA results for the 106 custom gene sets related to hematopoiesis and leukemia
Genes (68): ACAN ACOT4 AKAP12 APOC1 ARMCX2 CEBPB CLCN3 CLGN DAAM1 DEPTOR DICER1 DLGAP5 DNMT1 EDA EFNB2 ESRRG FAH FES FHL1 FRAT2 GALNT6 GFI1 GGA2 GNRH1 GPSM3 GSR HLA-DQA1 HLF INSL6 JAM2 LDB1 MAPK13 MAST4 MLF1 MLLT3 MTERF3 MYH10 NAPSA NHERF1 NOD2 NPTX2 OLIG1 OR12D2 P2RY14 PBX3 PCSK5 PIP4K2A PLA2G4C PLXDC2 PLXNC1 PRRT1 PRSS1 PTK7 PTPRO QPCT QRSL1 RUNDC3B SCYL2 SESN3 SLC5A9 SPG21 SPOCD1 SRSF3 STAT1 TNIP3 TSC22D1 VCX3A ZNF503

Column: mmc4.xlsx-Data_file_S3_tab_1-Unnamed_80
Caption: compared with mock controls and safe vector designs (Figures 2E, 2F, 2H, and 2I; **Table S3**)  Table S3. GSEA results for the 106 custom gene sets related to hematopoiesis and leukemia
Genes (73): AGFG2 AKAP12 ALDH2 ANKRD28 ARG1 ASGR2 AURKA BMPR2 C9orf72 CASP8 CAVIN2 CHIT1 COL4A1 CPNE5 CXCL9 CYP7B1 DNAJC9 DNM1L ERG ETS1 FCER1A FDPS FLT1 FRMD4B GCH1 GRHL1 GSN IGSF6 IRX5 JAM3 KDM5B KMO LBP LYVE1 MMP23B MREG MYOM2 NEK9 NIBAN3 P2RY6 PCBD1 PCK1 PDE7B PDZK1IP1 PGGHG PLIN2 PPP1R3A PTPRK RAB3C RGS10 RHBDF1 RHOU RUMY2 SEC14L3 SELPLG SET SFRP1 SH2B2 SLAMF6 SLC19A1 SLC35D1 SNN SPAG1 TNK2 TXK TXNIP UNG VCF1 VWDE WNT7A ZDHHC18 ZNF621 ZNF75D

Column: mmc4.xlsx-Data_file_S3_tab_1-Unnamed_81
Caption: compared with mock controls and safe vector designs (Figures 2E, 2F, 2H, and 2I; **Table S3**)  Table S3. GSEA results for the 106 custom gene sets related to hematopoiesis and leukemia
Genes (67): ABAT ACY1 ADAM22 ADAM33 AICDA ARID1B BHLHA15 CA1 CD101 CD38 CFD CHN2 DLG4 DLGAP5 DNAL4 FOXO1 FSTL1 GFI1B GFOD1 HBEGF HCK IFI30 IFT57 IKBKE IL18 IL37 KDM4B LCN2 LRRC14B LSP1 MAFF MATK MICAL2 MPL MSI2 MSRB1 MSRB3 MYO1E NALF2 NUDCD2 PAG1 PDE4DIP PILRA PITX1 PKIB PLCB1 PLCB4 PRSS1 PRSS23 ROBO1 RPL24 SAMD4A SH3BP2 SMG7 SNX25 SPRED2 SPSB4 TIFAB TNFRSF1B TNFRSF25 TRPC6 UBE2L6 UHRF2 WDR86 WSCD2 XAF1 ZNF660

Column: mmc4.xlsx-Data_file_S3_tab_1-Unnamed_82
Caption: compared with mock controls and safe vector designs (Figures 2E, 2F, 2H, and 2I; **Table S3**)  Table S3. GSEA results for the 106 custom gene sets related to hematopoiesis and leukemia
Genes (66): AAK1 ACKR1 ANGEL2 ANKRD28 BANF1 BCL11A BFSP2 CAVIN1 CD24 CD37 CDS1 CLCN2 DDR1 DEK FCGR2B GAB2 GNB5 GPC4 HBB HDGFL2 HERC2 HFE HMGA2 HOOK2 HP INSIG1 KANK2 KCNJ2 LGALS3 LTBP3 MATN3 MELK MYH1 MYO5C MYOG NADK NBEA NOAZFP OR2AT4 OSBP PCCB PDCD1 PDGFD PGGHG PHF19 PLK1 PODXL PPP1R15B PTGS2 RGS10 SEC14L5 SETD9 SFXN5 SLC29A3 SMOX SOD2 TAMALIN TBC1D31 TEK TFAP2B TGM5 TIFAB TUBA8 TUBB1 WFDC2 ZNF683

Column: mmc4.xlsx-Data_file_S3_tab_1-Unnamed_83
Caption: compared with mock controls and safe vector designs (Figures 2E, 2F, 2H, and 2I; **Table S3**)  Table S3. GSEA results for the 106 custom gene sets related to hematopoiesis and leukemia
Genes (68): ADA ANGPT1 APOC2 APP APPBP2 ARMCX2 BCL2L11 BLVRB C9orf43 CD300LB CENPM CLMN DCTN5 DENND3 ECM1 ELP1 EREG ETS1 F13A1 FAM13C FGL2 FGR FKBP9 FMN1 GNL3 GUCY1A1 HAPLN1 HDGFL3 HSD11B1 HSD17B2 HSD3B7 HTRA3 IQGAP1 JAG1 KAT6A LDHB LGALS9 LILRB3 LRP8 LRRN3 LST1 MMP2 MNX1 MS4A7 MT1F NLRP8 NRP1 PDLIM2 PKD2 PLXDC1 PON2 PRDM4 PROS1 RAPGEF5 RSAD2 SGPP1 SLC71A1 SOCS3 STEAP4 TBXAS1 TGM2 TNFRSF25 TNNI2 TOX3 TRIM47 UBA7 WHAMM ZNF821

Column: mmc4.xlsx-Data_file_S3_tab_1-Unnamed_84
Caption: compared with mock controls and safe vector designs (Figures 2E, 2F, 2H, and 2I; **Table S3**)  Table S3. GSEA results for the 106 custom gene sets related to hematopoiesis and leukemia
Genes (66): AAK1 ACTN1 ADRA1D AP1S2 ARHGAP11A BRI3BP CBR3 CDC14B CDCA4 CDRT4 CLDN14 COQ8A CTCF CYSLTR1 DAPP1 DEXI DSG2 DUS4L EMILIN2 ENO2 FSCN1 GPR183 GRIK4 GRK4 HECW2 HEXB HNMT HOXA10 HSD17B11 ID1 IMPACT ITGAM JAML KLF12 KLK8 KMO LIN28A LY96 MBOAT7 MMP8 NAGLU NDUFB7 OLIG1 PACSIN1 PHKA2 PLAAT3 PTGIR RABGAP1L RAD17 RCC1 RCN1 RNF144A RORA SELL SERPINB6 SLC16A10 SLC25A33 SMARCA1 SORBS1 TNIK TRIM31 TSPAN32 TSPAN8 USP27X VPREB1 ZFAND5

Column: mmc4.xlsx-Data_file_S3_tab_1-Unnamed_85
Caption: compared with mock controls and safe vector designs (Figures 2E, 2F, 2H, and 2I; **Table S3**)  Table S3. GSEA results for the 106 custom gene sets related to hematopoiesis and leukemia
Genes (61): ARL4A AURKB BACE2 CCNA2 CEBPD CEP78 CES5A CHAC2 CLEC4A CLSPN COTL1 CRABP2 DNMT1 DST FBXO7 FES GAS2L3 HDGFL3 IDH3A IGFBP7 IGLL1 IRAG2 ITGAX LIMA1 LPCAT2 MCM5 MED20 MPDZ MT1F MTSS1 NDN NICN1 NINJ1 ODR4 OGT PADI6 PBXIP1 PDE4D PELI1 PLA2G4A PLCG1 PLS1 POGLUT2 PPIC PRM3 PXK RAMP2 RBMS1 REL RGS2 SLC10A4 SLC2A6 SPIRE1 SPRY2 SS18 ST7 STAP1 TNFSF12 TNIK TRAPPC3L ZMYND12

Column: mmc4.xlsx-Data_file_S3_tab_1-Unnamed_86
Caption: compared with mock controls and safe vector designs (Figures 2E, 2F, 2H, and 2I; **Table S3**)  Table S3. GSEA results for the 106 custom gene sets related to hematopoiesis and leukemia
Genes (64): ALB ANK3 ANXA2 ARPIN-AP3S2 ATXN1 BAALC BACH2 C8orf33 CARD18 CAVIN1 CCND3 CCNJL CD40 CD68 CKAP5 CKS1B CRABP1 CRACR2B CRISPLD1 CYP39A1 DGKA DRC8 FGFR2 FHL2 GAL3ST4 ID2 IGF2R IL32 ITGA10 ITPR2 JUN KLHL2 KRT18 KRT4 LRG1 LRP3 NADK NINJ1 OGT PDGFD PIAS2 PPA1 PTGS1 RNF138 RUFY1 SATB1 SH2D1B SLC2A6 SLFN5 STARD13 TAC1 TFRC TGIF2 TJP1 TNIK TRIP13 TTC14 TTPA VMO1 WDFY4 XPO7 ZMAT3 ZNF296 ZNF83

Column: mmc4.xlsx-Data_file_S3_tab_1-Unnamed_87
Caption: compared with mock controls and safe vector designs (Figures 2E, 2F, 2H, and 2I; **Table S3**)  Table S3. GSEA results for the 106 custom gene sets related to hematopoiesis and leukemia
Genes (64): ADCY9 ADD2 AMIGO2 ANO6 ARHGAP22 ARHGAP31 ASF1B BRIX1 BSPRY CCNA2 CD180 CD300C CDON CEBPD CKAP2L CLU COL8A2 CTTNBP2NL CYBB DENND3 DPF1 ELAPOR1 EPOR ERMAP F10 FAM169A GHRHR HOPX IGSF6 ISG20 ITPKA KLRC3 LTB4R LUZP4 MFAP2 MOSPD1 MTURN NEURL1B NLRP1 OAS1 OPTN P2RY10 PAM PDE4D PKIG PPFIBP1 PRB4 PTPRN PXDC1 RAB30 RASGRP1 RHCE RHOA RPS29 RTN2 SLC6A13 SMARCA2 SPAG7 SUCLG2 THBD TRAF3IP2 UBE2C UTS2 ZNF774

Column: mmc4.xlsx-Data_file_S3_tab_1-Unnamed_88
Caption: compared with mock controls and safe vector designs (Figures 2E, 2F, 2H, and 2I; **Table S3**)  Table S3. GSEA results for the 106 custom gene sets related to hematopoiesis and leukemia
Genes (71): ACTC1 AZGP1 BCL2L1 CAPN2 CAVIN2 CCDC38 CKAP2 CLEC2A CLEC7A COMMD7 CRISPLD1 CTSH DCBLD2 DDT DMRTA1 DNAJB1 EMP1 ERMP1 FAM241B FCGR3A FECH FHL1 FNDC3B FXYD3 GAL3ST4 H4C9 HDAC9 IL12A IL1R2 KCNRG LDHB LMNB1 LONRF1 LST1 LTF MAB21L2 MEIS1 MELTF MGST1 MT1HL1 MYL4 NIBAN1 NKD2 NPR2 NUCB2 PAQR9 PCNX1 PDZD2 PLOD1 PRDM16 PRR5L PRSS2 RCC2 RELN SCMH1 SH3BGRL2 SHTN1 SIAH2 SINHCAF SLC16A9 SLC35D3 SLC37A2 SMOX STK17A TLE5 TNNT2 TPM4 TRIP10 TRMT11 VIRMA ZNF226

Column: mmc4.xlsx-Data_file_S3_tab_1-Unnamed_89
Caption: compared with mock controls and safe vector designs (Figures 2E, 2F, 2H, and 2I; **Table S3**)  Table S3. GSEA results for the 106 custom gene sets related to hematopoiesis and leukemia
Genes (65): APOC2 ARFGEF1 C9orf72 CASP1 CDC14B CHD3 CIMAP1B CIT CLIP1 CRIM1 CTSL DDAH1 DERL3 DNAL4 DTHD1 DUSP6 EDIL3 ELAPOR1 EPS8 ESR2 FBLN1 FRMPD1 GCH1 GLRX5 GOLGA8G HEMGN HLA-DRA HNMT IFNLR1 IRF5 ITK KBTBD6 KIFC2 KLF1 LRTM1 MFAP5 MID1 MST1R MTUS1 NDRG4 NELL2 NKAIN2 NONO NPM1 PDE10A PDGFC PGLYRP2 PLAGL1 PLPP4 PLXND1 PRICKLE1 PRRG3 PTGER3 RETN SNX1 SORL1 SPARC SYTL4 TBCD TEX30 TNFRSF13B TOR3A TRAF5 UNC93B1 VLDLR

Column: mmc4.xlsx-Data_file_S3_tab_1-Unnamed_90
Caption: compared with mock controls and safe vector designs (Figures 2E, 2F, 2H, and 2I; **Table S3**)  Table S3. GSEA results for the 106 custom gene sets related to hematopoiesis and leukemia
Genes (67): ABCC5 ARMCX1 ATP9A CACNA2D2 CALCRL CASP1 CCNB1 CDC20 CDC34 CDK2AP2 CDKN3 CDSN CEP55 CFAP20 CLDN4 COPZ2 CPD CRISPLD1 CUL7 DBN1 DNAJB1 DNASE1L3 EDN3 EXOSC1 GLRX5 GOLT1A GUCY1A1 HGD HNMT HOXB2 IGF2BP3 IL27RA IL7R ITGAL ITGAM KLF4 KLF8 KYNU LCN10 LPIN1 LST1 MAPK13 MEIS1 MS4A6A PEX13 PGAP1 PLSCR4 PRAM1 PREX2 PRKAR2B PTPRN2 RAB11FIP5 RAPH1 RIMBP2 RYR3 SETBP1 SEZ6L SOD2 SRGN STOM TBC1D2 TCAF1 TXNDC5 VCL XRCC4 YES1 ZBED3

Column: mmc4.xlsx-Data_file_S3_tab_1-Unnamed_91
Caption: compared with mock controls and safe vector designs (Figures 2E, 2F, 2H, and 2I; **Table S3**)  Table S3. GSEA results for the 106 custom gene sets related to hematopoiesis and leukemia
Genes (65): ADAM8 AFF1 APLP1 ARHGAP5 ARMCX1 ATP5MC1 BAALC BASP1 BRDT CADM1 CDKN1C CENPM CHD3 CLU DRAM1 DYNLT2 EHD3 EPHB6 ERG FZD5 FZD6 GABARAPL1 GLRX3 GPC5 HES6 ITGB2 ITM2C KIR3DL1 KRT8 LGALS1 LMNB1 LMTK1 LTA4H LY86 MEIS1 MGAM MTARC1 MYO1C MZF1 NAALAD2 NF1 NUP214 P3H4 PLAGL1 PPME1 PPP1R16B PPP4R4 PRKG1 RAB27B RPS21 SEC14L1 SERPINE2 SIRPG SLC12A7 SNX29 SOX2 SPECC1 SSBP2 ST3GAL6 STEAP1B TNFRSF10D TRPS1 TSPYL5 TWF1 UBE2N

Column: mmc4.xlsx-Data_file_S3_tab_1-Unnamed_92
Caption: compared with mock controls and safe vector designs (Figures 2E, 2F, 2H, and 2I; **Table S3**)  Table S3. GSEA results for the 106 custom gene sets related to hematopoiesis and leukemia
Genes (64): ABCC10 AHNAK ALOX5AP APTX ARHGDIG ATP2B1 B4GALT6 BCL11A CALML4 CBLN3 CCDC171 CCND2 CD151 CD200R1 CDK11B CENPF CENPN CHMP2A CLASP1 CPN2 CTSL CUL4B CYP27A1 DNMT1 FGR GFI1B GLI2 GRIA3 GSTM4 H2BC5 KATNAL2 KYNU LAPTM4B MANEA MGST1 MLF1 MS4A3 MSR1 NKAIN2 NOG OR7D2 PGAP1 PJA2 POU2AF2 PPP3CC PRAM1 PRKCH PRKG1 RAB3IL1 RASGRP3 RASSF2 RGS3 S100A11 SLF2 SNORC STEAP4 SYTL2 TCEAL4 TGM2 TLE2 TLR1 TMEM144 TRAF5 UGP2

Column: mmc4.xlsx-Data_file_S3_tab_1-Unnamed_93
Caption: compared with mock controls and safe vector designs (Figures 2E, 2F, 2H, and 2I; **Table S3**)  Table S3. GSEA results for the 106 custom gene sets related to hematopoiesis and leukemia
Genes (63): ABTB1 AHNAK ANXA2 BATF3 BHLHE40 CENPE CENPH CERS1 DNAJC7 EBF2 EGR2 FCGR2B FGR FLYWCH2 GDA GLA HBD HOXA5 ICAM4 IL10RA IL27RA IQSEC2 ITM2C JDP2 KCNA2 KLRB1 KMO LDHAL6B LRRC8B LY6S MAB21L2 MBOAT7 MEF2C MICU3 MMP8 MRPL19 MRPS28 MYO5C NAP1L1 NFIL3 PIAS2 PILRA PISD PLIN3 PPP1R16B PRKCE PROM1 PTCH1 RGS2 RMND5B RPLP0 RRAGD SIRPG SMURF1 SORL1 ST14 ST7 STYK1 SWAP70 TEKT2 TRO UBASH3A ZSCAN4

Column: mmc4.xlsx-Data_file_S3_tab_1-Unnamed_94
Caption: compared with mock controls and safe vector designs (Figures 2E, 2F, 2H, and 2I; **Table S3**)  Table S3. GSEA results for the 106 custom gene sets related to hematopoiesis and leukemia
Genes (60): ABCC10 ABO ACSL6 ADAMTSL2 ADD2 AK5 AMOT ATM BAALC CAVIN3 CD163 CD38 CDCP1 CENPA CENPP CEP70 CLEC7A CMAS CSPG4 CSRP2 CSTF2T DNAJC9 DPH6 DSP DUSP10 FAM110C FANCE FARSA FCRL2 FHL1 GBP1 GFRA3 GNG7 IRF1 KLF5 LDHD MMP1 MMP9 MRPS6 OSM PBX3 PLEKHA2 PPP1R15B PRKAB2 PRPF6 PTK2 RAPGEF3 RAPGEF4 RIN1 RORA SHISA3 SMAD2 SRPK2 SVIL TCF7L2 TIAM1 TRAF1 UBE2O WDFY3 XCL2

Column: mmc4.xlsx-Data_file_S3_tab_1-Unnamed_95
Caption: compared with mock controls and safe vector designs (Figures 2E, 2F, 2H, and 2I; **Table S3**)  Table S3. GSEA results for the 106 custom gene sets related to hematopoiesis and leukemia
Genes (65): ABTB2 ACTR3 ADRA2A BCL2 BIK CACNG8 CCDC9B CDKN3 COMT CSF2RA DIXDC1 DOCK5 EIF4EBP1 FAM110A FARSB FOXN3 IGLL1 ITGA6 ITGB2 KCTD7 KIF16B KLF12 L3MBTL1 LAMTOR5 LCN2 LENG8 MAPK14 MMP9 NAMPT NREP NRP1 NSG1 OR4K14 OSBPL3 PAWR PDLIM7 PGF PLEK POLR2F PRDM16 PXDN PYGL RAB3IL1 RAMP1 RASGRF2 RBM7 RBMS3 RIOK3 RTN2 S100A4 SATB1 SEMA3A SEZ6L2 SLC25A40 SLC28A3 STK17B TBC1D2B TCTN1 TIMP2 TMEM44 TRIO TRPC1 UBASH3A WARS1 ZNF580

Column: mmc4.xlsx-Data_file_S3_tab_1-Unnamed_96
Caption: compared with mock controls and safe vector designs (Figures 2E, 2F, 2H, and 2I; **Table S3**)  Table S3. GSEA results for the 106 custom gene sets related to hematopoiesis and leukemia
Genes (64): ACOT7 ACTR2 ALOX5 APOBEC3A ARHGAP29 BCL3 BGN C6orf62 CAPN7 CBX1 CD1A CDC42EP5 CDK1 CLPP CNN3 CNR1 CPT1C DNAJC5B EMC3 ENOSF1 FBXW7 FSTL1 GBP4 GDF10 GNS HIP1R HPGD HSD17B4 IL18BP IMPA2 KBTBD8 KCND1 KIFC3 LPCAT1 LRRC8C LRRN2 MAP4K4 MCTP1 MEPE MMP28 MOCOS MYCL MYCT1 MYO1E NAP1L1 OAS2 RBPMS RCAN3 SCHIP1 SIRPA SLA2 SLC43A2 SPATS2L STK40 TBC1D2B TIAM1 TRARG1 TRPC6 TTC39C UGGT1 UPP1 VWCE XPO7 ZNF44

Column: mmc4.xlsx-Data_file_S3_tab_1-Unnamed_97
Caption: compared with mock controls and safe vector designs (Figures 2E, 2F, 2H, and 2I; **Table S3**)  Table S3. GSEA results for the 106 custom gene sets related to hematopoiesis and leukemia
Genes (64): ACAT2 ADIPOR1 AP1AR AP1S2 C3AR1 CAVIN2 CD300A CD34 CDCA8 CDKN3 CTSE DLAT ERAP1 FGFR3 FKBP5 GCA GGTA1 H3C10 HLA-DMB IL18R1 ING2 IRAK3 ITPR1 JADE3 LGR4 LIMA1 LRRC75A LYAR LYPD5 MAF MGLL MTUS1 NBPF14 NR2F2 NUDT4 OARD1 OXR1 PLAG1 PLCG1 PLEKHN1 PPP1R14A QRSL1 RAB27B RAB3B RARRES2 RIMKLB RPL29 RPS7 RSAD2 SCN3A SFXN4 SLC25A37 SLC71A1 TBC1D15 TBC1D2B THRA TMCC3 TSC2 VNN1 VNN2 WWC1 YTHDF2 ZBTB46 ZCCHC7

Column: mmc4.xlsx-Data_file_S3_tab_1-Unnamed_98
Caption: compared with mock controls and safe vector designs (Figures 2E, 2F, 2H, and 2I; **Table S3**)  Table S3. GSEA results for the 106 custom gene sets related to hematopoiesis and leukemia
Genes (65): ADCY9 AHNAK AKAP5 ALDH3B2 ASPRV1 ATP1B2 BNIP3 CD36 CDCA3 CTTN ENOSF1 ERG FCGR1A GAL H2BC14 HLF HMOX1 HSD11B1 ICA1 ICAM3 IFIT2 IFT88 IMMT ITGA9 KCNJ1 KLF1 KLHL3 LAT LIN28A LRRC8C MOV10 MPDZ MPEG1 MT2A MXD1 NLRP3 NT5E PDILT PLAG1 PLOD2 PLPP5 PPIC PPP2CB PRB3 PXN RLIM RTN4 SCN3A SFXN3 ST7 ST8SIA4 SUSD1 TBC1D12 TEAD2 TGFBI TLR7 TM4SF1 TMBIM6 TMPO TSC22D2 TUBA4A VDR YES1 ZCCHC18 ZNRF2

Column: mmc4.xlsx-Data_file_S3_tab_1-Unnamed_99
Caption: compared with mock controls and safe vector designs (Figures 2E, 2F, 2H, and 2I; **Table S3**)  Table S3. GSEA results for the 106 custom gene sets related to hematopoiesis and leukemia
Genes (64): AIF1L AKR1A1 ALG14 AMY1A ARMH4 ATF6 ATP2B1 AUTS2 BLNK CAMK2D CASP1 CDC20 CDR2 CELF4 CMTM5 COL16A1 CORO1C CYTL1 DOCK4 ENAH GBA2 GIPC2 GPR26 GRHL2 GSTA4 HCST IFT38 JMJD1C KANK2 KLF4 LMO4 LOXL3 MAF MCM4 MMP2 MRC2 MSR1 NAAA NADK NCAM1 NRXN1 OR52E2 OXSR1 PCDHA3 PDZD2 PLEK PSMA7 RBM7 RNASEH2B RNF125 SEZ6L2 SIGLEC11 SLC12A2 SLC22A17 SLC40A1 SPATA13 STMN2 TGM3 TNFRSF13B TNFRSF4 TREM1 TUBB2A VWDE WASL

Column: mmc4.xlsx-Data_file_S3_tab_1-Unnamed_100
Caption: compared with mock controls and safe vector designs (Figures 2E, 2F, 2H, and 2I; **Table S3**)  Table S3. GSEA results for the 106 custom gene sets related to hematopoiesis and leukemia
Genes (66): ABCB4 ADRA1A BNIP3 BPIFB3 CASP1 CCNB2 CCNG1 CD1E CD244 CD302 CD6 CIB3 CNTN1 COL4A1 CPNE8 CTTN CXCL9 DENND5B DGAT2 ENPP1 EPHX2 ETF1 ETV6 F2RL1 FCER1G FOXA3 FUBP1 GATA1 GRAP GTF3C6 HBZ LAIR2 LEF1 LPAR6 LPCAT2 LRSAM1 LST1 MAGI1 MR1 MRPL13 NCF1 NR4A2 PLAUR PPP3R1 PRG4 RAD51 RAG2 RASGRP3 RNPC3 RPL31 SCARF1 SERPINB8 SIRPG SLK SMC4 STAT5A TGM5 TIE1 TINCR TMEM38A TRAPPC5 TSPAN2 WDR1 WWTR1 ZDHHC20 ZNF233

Column: mmc4.xlsx-Data_file_S3_tab_1-Unnamed_101
Caption: compared with mock controls and safe vector designs (Figures 2E, 2F, 2H, and 2I; **Table S3**)  Table S3. GSEA results for the 106 custom gene sets related to hematopoiesis and leukemia
Genes (64): ACP2 ANKH APOBR ARHGEF5 ATG4B ATP1B1 ATXN1 CALCRL CALM2 CCDC169 CDKN2C CHIT1 CLEC7A DEPTOR DRAM1 ENSA FCER1G FKBP7 FKBP8 GGA2 GLA GLOD5 IFT38 IGSF6 IL6R IL6ST KDM5B KIR2DS5 LCP2 LPIN2 LRG1 MADD MFGE8 NFAM1 NPR3 NUCLEOLIN PELI1 PFKM PIGR PLIN5 PPM1G RABGGTB RIPK4 RRAGD RSL1D1 RUNX1 SCD SLC14A1 SLC6A15 SMARCA2 SMPDL3A SNX10 ST3GAL1 SVIL TAF4 TEC TEK TNFRSF18 TPD52 TRIM62 UCHL1 VNN2 ZDHHC20 ZER1

Column: mmc4.xlsx-Data_file_S3_tab_1-Unnamed_102
Caption: compared with mock controls and safe vector designs (Figures 2E, 2F, 2H, and 2I; **Table S3**)  Table S3. GSEA results for the 106 custom gene sets related to hematopoiesis and leukemia
Genes (63): ACKR1 ACOT9 AIFM3 AMIGO3 ARL4C ATP6V0A2 B2M BCL3 BCL7A BUB3 CACTIN CAMTA2 CDHR1 CDR2L CERK CLEC11A CLEC3B CLGN COL4A2 CPNE8 CPPED1 CSF2RB CTH DUSP10 ELOVL6 EML6 ENKUR EPHX2 FAM89B FAR2 FHL2 GATA2 GATM GJB5 HGF IL22 JCHAIN KIR2DL4 LDHB LRRC45 LRRK2 MKI67 MPZL2 MYO1F NPL NUP88 NYNRIN OLIG1 PHACTR4 PHLDB1 PRKX PTGDS RUNX2 SIRPG SLC25A25 SMIM14 SPATA20 TBC1D1 TBC1D24 TENM1 TGM5 TUBAL3 ZNF440

Column: mmc4.xlsx-Data_file_S3_tab_1-Unnamed_103
Caption: compared with mock controls and safe vector designs (Figures 2E, 2F, 2H, and 2I; **Table S3**)  Table S3. GSEA results for the 106 custom gene sets related to hematopoiesis and leukemia
Genes (65): ANGPT2 AP1S2 ATOX1 B4GALT4 BCL11A BLCAP BPNT2 BUB1B CCDC43 CD79B CD99 CDC50B CERS6 CMPK2 CTSO DENND4A DEPDC7 DGCR8 DLK2 DSTYK ENPP3 ERLIN1 FAAH FCGR2C FLVCR1 GIMAP1 HADH IL1RAP IL6ST KIR2DL3 LEO1 LIM2 LOX LSR LST1 LTB4R MAP1A MCOLN2 MEF2C MPEG1 MSMO1 MTARC2 NAV2 NELFE NLRP12 NSUN7 PDE6A PLEKHA5 PRDX5 PRKG2 PTPRF PTPRN RHBDF1 RHOBTB1 ROBO4 SH3KBP1 SLC16A12 SLC35D2 SPINK2 ST7 TFPI TMEM156 TMEM255A TYROBP ZDHHC14

Column: mmc4.xlsx-Data_file_S3_tab_1-Unnamed_104
Caption: compared with mock controls and safe vector designs (Figures 2E, 2F, 2H, and 2I; **Table S3**)  Table S3. GSEA results for the 106 custom gene sets related to hematopoiesis and leukemia
Genes (64): ACACA ADGRA3 AKAP13 AOAH ARHGAP25 ATG16L2 BIRC5 BLOC1S1 CAP1 CAPN7 CDCA2 CKS1B CLEC4A CRIP3 CTNNAL1 DPYS DUSP19 EDN3 EZR FGD1 FLT1 FUT1 GDPD1 GPR65 GPR75 IRS1 KDM5B LDHB LDLRAP1 LRIG3 LTF LUC7L MBNL3 MORC4 MXRA7 MYDGF NEIL1 OLFM4 PALM PGK1 PNISR PSAP RNF157 RNF208 ROBO4 RPS6KA6 SCNN1A SNRPA1 SNX5 SOD2 SSX2IP STARD9 TMEM63B TNFRSF21 TPT1 TRPC1 TSHZ3 TSPAN13 TSPAN17 TXNDC5 UNC5CL VCL WFS1 ZNF407

Column: mmc4.xlsx-Data_file_S3_tab_1-Unnamed_105
Caption: compared with mock controls and safe vector designs (Figures 2E, 2F, 2H, and 2I; **Table S3**)  Table S3. GSEA results for the 106 custom gene sets related to hematopoiesis and leukemia
Genes (64): ABCA1 AFAP1 ANO1 ARHGAP17 ARPC5L ATP1B1 BDP1 BGN CCNF CD14 CD46 CDC45 CDC50B CFLAR CLEC7A CPNE8 DPP3 ENDOU ENPEP EPB41 ETV1 FKBP1A GNAS GPR158 GRAP2 HERC5 HS6ST1 HSPG2 KCNA3 KCNK17 KLHL34 KYNU LIMS1 LUC7L3 LY75 MAGED2 MYB NNMT NOD2 NR2E3 ORM1 PGAP2 PHTF2 PHYH PNISR PSTPIP2 PWWP3B RADX RNF14 RNF217 S100A2 SERPINA1 SH3RF1 SLC25A29 STK32B SYTL4 TNFSF10 TTC39B TTC7A USPL1 WASF1 ZFHX3 ZNF585B ZSCAN9

Column: mmc4.xlsx-Data_file_S3_tab_1-Unnamed_106
Caption: compared with mock controls and safe vector designs (Figures 2E, 2F, 2H, and 2I; **Table S3**)  Table S3. GSEA results for the 106 custom gene sets related to hematopoiesis and leukemia
Genes (60): AFAP1L1 AP1S3 AP3B2 AURKA BCL2L11 CACNB4 CALD1 CCDC68 CCDC74B CD63 CD74 CELF2 CIBAR1 CNOT8 CXADR CYGB DENND6B DIO2 DPEP3 DRC7 FAS FBXO11 FES FOXO1 FOXO4 GCNT2 GIMAP6 GRHL1 IRAK3 ITGAM JAM3 KIR3DL2 KLHL13 LCOR LZTS2 MAGED1 MYCT1 NEDD9 PADI4 PHF2 PLCB1 PPP1R21 PRIM2 RHCE RNF41 SEC62 SIGLEC5 SLC25A36 SP100 SPRED2 SPTB SUSD1 THOC1 TMEM144 TOP2B TRIM47 TUBA4A TXNIP UGT2B15 ZNF703

Column: mmc4.xlsx-Data_file_S3_tab_1-Unnamed_107
Caption: compared with mock controls and safe vector designs (Figures 2E, 2F, 2H, and 2I; **Table S3**)  Table S3. GSEA results for the 106 custom gene sets related to hematopoiesis and leukemia
Genes (63): AHSP APP ATAD2 ATOH8 ATP2A1 ATXN10 CACNB2 CCDC74A CD34 CUX1 DPP4 DST ENOSF1 ETV5 FAM178B FSCN1 GINS2 GPR160 H2BC21 HIVEP2 HSPA1B ICA1 IFITM1 KCNA3 KLF12 MAMDC4 MAP3K9 MN1 NDFIP1 OSTF1 PDLIM1 PGLYRP1 PHC1 PIGB PILRA PPARGC1A PPM1F RABEP2 RAI2 RHOJ RIPK2 RMP64 SETBP1 SIGLEC8 SLC31A2 SMARCA1 SMPDL3A SP140 SPAG4 STK39 STUM TGFBI TIGD3 TJP2 TMEM14A TRAK2 TRPM6 TSC22D1 UAP1L1 VAX1 VEGFC ZNF318 ZNF521

Column: mmc4.xlsx-Data_file_S3_tab_1-Unnamed_108
Caption: compared with mock controls and safe vector designs (Figures 2E, 2F, 2H, and 2I; **Table S3**)  Table S3. GSEA results for the 106 custom gene sets related to hematopoiesis and leukemia
Genes (59): AK7 ALOX15 ATP6V1E1 BEND5 BPI BRCA2 CD200R1 CDK16 CLDN12 CMTM5 DDX17 DEPTOR ENDOD1 EPS8L2 FCMR FEN1 FLVCR2 GIMAP2 GPC6 HOPX IKZF2 MAPK13 MAPK8IP3 MYO1F NPDC1 OLFM4 OR4A5 ORC6 PABPC4 PGS1 PI16 PLAGL1 PLCG2 PON2 PPP1R15B PTGS1 PTPRK PVRIG REL RO60 RRAS2 RTP2 SFRP2 SIAH2 SIGLEC5 SLC11A1 SLCO3A1 SLX1A SNX30 SOCS2 SOX2 SOX4 TMEM38B TPM4 TRPS1 UBA7 USP32 ZC3HAV1L ZNF83

Column: mmc4.xlsx-Data_file_S3_tab_1-Unnamed_109
Caption: compared with mock controls and safe vector designs (Figures 2E, 2F, 2H, and 2I; **Table S3**)  Table S3. GSEA results for the 106 custom gene sets related to hematopoiesis and leukemia
Genes (59): A2M ACCS ACSL6 ADAMTS6 ADIPOR1 ANG ASF1B CD58 CEBPA CELF2 CLIC2 COMMD10 COPZ2 CPNE8 CPPED1 CPS1 CRABP2 CTNNA1 DOCK9 DSTN EPHX2 FZD2 GLYATL1 GPRASP2 HCK HSPA2 IL18BP KREMEN1 LIMCH1 LRBA LRTOMT LTBP3 MAP1B MED12L MGLL MMP15 MVP NNT OR5J2 PDLIM1 PDSS1 PFKFB4 PIK3R6 POLR3G POU2F2 PRPF39 PRSS1 RETREG1 SEMA4D SMN1 SPINK2 SYNJ2 SYT11 TMEM65 TSPAN32 TXNRD3 UBA52 UFD1 UTS2
